Paper: PMC5089638
Source: Rummagene, which extracts columns of genes from supplementary tables. Genes are given as human symbols even where the study used another organism, and not in the table's order.

Column: JCPE-43-584-s001.docx-0-Protein_abbreviation
Caption: Table S1. All proteins identified from GCF with 2 peptides and in all 10 teeth. Table S2. Data from ELISAs for haptoglobin, S100A8, myosin 9, keratin type 1 cytoskeletal 10, pyruvate kinase and anti‐immunoglobulin‐binding protein (IBPAb)  Click here for additional data file
Genes (68): A1BG AHNAK ALB ANXA1 ANXA2 ANXA6 ANXA8L1 APOA1 ARHGDIA ARHGDIB CAPG CFL1 CKB ELANE ENO1 EZR FGB GC GPI GSN HBB HP HPX HSP90AA1 HSPA5 HSPA8 HSPB1 IQGAP1 IVL KRT10 KRT13 KRT15 KRT16 KRT3 KRT5 KRT6A KRT71 KRT76 KRT78 LCP1 LDHA LTF MPO NQO1 PGD PGK1 PKM PNP PRDX1 PRDX2 S100A12 S100A2 S100A6 S100A8 S100A9 SFN SLC29A1 TALDO1 TKT TPI1 TPM1 TPM4 TXN UPP1 VIM YWHAB YWHAQ YWHAZ
